Paper: PMC4472728
Gene lists read by software from the paper's tables and supplementary files (Rummagene). Names were converted to human gene symbols, whatever the organism studied; row order is not kept.

Column: pone.0130635.s009.xlsx-siRNA_shRNA_CRISPRs-Unnamed_2
Caption: as previously described[31]. A complete list of siRNA and shRNA used is presented in **S1 Table**  List of siRNA, shRNA and CRISPR targets.(XLSX)  Click here for additional data file
Genes (7): ATF4 NLRP1 CREB1 ERN1 EIF2AK3 XBP1 ATF6

Column: pone.0130635.s010.xlsx-RT-PCR_and_Taqman_assays-Unnamed_2
Caption: A complete list of primers and assays for RT-PCR and qPCR is provided in **S2 Table**  List of primers and assays for RT-PCR and qPCR.(XLSX)  Click here for additional data file
Genes (9): CARD8 NOD1 NLRP1 DNAJB9 ATF3 PYCARD NLRP3 HSPA5 XBP1

Column: pone.0130635.s010.xlsx-RT-PCR_and_Taqman_assays-Unnamed_3
Caption: A complete list of primers and assays for RT-PCR and qPCR is provided in **S2 Table**  List of primers and assays for RT-PCR and qPCR.(XLSX)  Click here for additional data file
Genes (6): CARD8 NOD1 DNAJB9 NLRP1 NLRP3 CPE
